Gene lists read by software from the paper's tables and supplementary files (Rummagene). Names were converted to human gene symbols, whatever the organism studied; row order is not kept.

Genes (1935): SCG3 SLC20A2 JARID2 DCTN4 MXD1 SLC7A5 LMO7 SPTBN2 DBI VAV1 NCAM2 VAMP3 FRMD7 RAB2A DENND5A INF2 ATRX SCP2 HGD MOB4 HPCAL4 RLBP1 TMEM106A SERP2 ELAVL4 NBL1 SSB STING1 RAD21 ATN1 CBY1 HLX MPLKIP FAM168A CNN3 MAGOH TWIST1 ZNF831 TVP23B ECEL1 TP53I3 FAM181A EYA2 NR2F2 CLIC2 KRTCAP2 MAP1LC3B CTSK SRSF3 EIF3H METRN CRIP1 PPFIA2 BCL9 RABGAP1L FLOT1 PODXL2 NEGR1 NUDT3 KAT6B NAP1L1 PHB2 RCC2 MIA RBX1 GNG2 GPR22 RBM5 CDO1 MEX3A ZSWIM6 ILF2 SEC61G NAV3 FAM107B SLC10A1 TUB FST EFHD1 LRFN4 GABRD LGI1 OLFML2B UBE2D2 SMOX NONO BAG3 PRDM16 BMPR2 TMEM59L GJA5 HIGD1A CAMK2N2 AAK1 TMSB4X MARCKS STAU2 CNTN5 WASF3 DLG3 RALA SGCE CNTN3 ETFB SPEN CCNG1 GABBR2 PCDH19 KCNMA1 TIMP4 KLC4 NHSL2 SSR4 CPNE2 NDST3 ZBTB18 EMC4 FGF14 PLA2G15 TNRC6A KDM6B CEBPZ ATOX1 OSR1 GNPDA2 NECTIN2 NSF MBNL2 RNF152 BCL2L14 LYVE1 PBXIP1 RWDD1 BAZ1B BASP1 CANX LDAF1 FAU SERPINH1 LRRTM2 ATP2B3 PDCL3 PTP4A2 MIEN1 HNRNPR FDX1 ZFHX3 NDRG4 CD248 EIF3F LSM6 BTG1 PCNA SLC25A6 UFD1 OGT RAB3D SGCB ING5 KIF19 KCTD4 JPT1 EFEMP2 CDC26 ETNK1 DDR1 OTUB1 MRPL11 CRIP2 RHOF LURAP1L FIBIN AIF1 SNRPD3 TAB1 CARHSP1 VIT AP4S1 DIP2A UAP1L1 VAPB CAPNS2 CLCF1 ZFP36L1 VIM ZFHX4 DAB2 EPAS1 MRPL33 GCHFR LDHA BCR TRAPPC1 DDRGK1 SMARCA4 PRDX4 SRSF6 AGTR1 JUN WBP2 SMARCD1 FOS SNAPIN CALHM6 RAB11FIP1 ZSWIM5 TMEM240 DDX23 PFDN2 ATP5MG NECTIN1 ALDH7A1 ENTPD1 ABI3BP HSD17B14 RCN3 SLCO3A1 PACSIN2 EPPK1 TSPAN33 TSC22D1 TBR1 FOXC1 HDLBP RASGRP1 STAM PDE1A RACK1 GNPDA1 FUCA2 TRIQK UPF3A SIAH1 QKI LASP1 EFNB3 APBB3 GAD2 NECAP1 SH3RF1 DERL1 ALDH2 CMC1 NIPBL CHMP2A SRRM3 PFDN6 ATP2B4 GRIA2 TMEM145 IFRD1 PTPRC SPRED1 FLT4 CELSR3 USP33 ANXA13 RAMP2 COL4A1 AK1 GNG13 CYRIA DMRTA2 ATP6V0E1 FGF13 NSG2 JPH1 MYT1L CNKSR2 CRMP1 ATP6V1H CNTNAP2 TSPAN11 TMEM18 RHBDF2 STAT3 NDUFA1 ATP5PD SYP NELL1 GSTZ1 PSMB6 ARRDC3 SH3GL2 UQCRH TFE3 MMP2 MRC2 EPB41L3 STX1B TFPI2 LYZ EEIG2 LGMN STRA6 CSNK2A1 EIF3I NDUFB10 RBP4 NDUFB7 CHN1 EMP2 ASL SF3B6 EIF2S2 CEBPD OLIG2 PACS1 SLC4A2 GGT7 NALCN STX19 SLC38A2 HCLS1 TUFT1 ADGRD2 OLIG1 NCK1 TNR FAM120C EIF3L TPPP RAB20 GLA EIF4A1 FYB1 MAP1B TXNDC2 IRF8 ATP1B3 SOD2 IL1RAPL1 SPEG MSMO1 GJC1 SLAMF6 SUSD6 H1-0 BCAN PIN1 EML1 DSCAM PAWR EEF1D EHD2 NUSAP1 ASPNAT PRPS2 RASIP1 YEATS2 SHISA7 ATP1B4 RFLNB PLPPR4 CHCHD2 FIBCD1 ID1 VANGL2 POMP SGCG SLC35E4 GALC CELF6 MEX3D GCDH TMEM35A NDUFAB1 ATG14 NDUFA5 ZFP36 PLK2 SUMO2 SH3KBP1 POLR2G ADGRB3 STARD9 CD63 ARL1 SNX12 DLAT PLP2 SP5 HSPB1 ANKRD11 MEF2C LRRN3 MRPL17 MRPS23 EMP1 COMMD8 KIF1B TFEB CKB ITGA1 NENF APRT MFNG BMP2 AK4 TMEM179B NBR1 PAICS HES6 TGFBI ACTA2 AP2B1 GNG7 MDH2 KCTD17 ATF3 ITGB4 PCSK2 SMDT1 VDAC3 ADD2 GABRB2 COMMD3 MRTO4 NRCAM MRPS30 CYB561 LAMTOR4 GPR3 KDM1A COX4I1 ALDOB GCSH CCDC50 PSMB4 EIF4EBP1 TENM2 NDUFC2 ADD1 CSRP1 CISH MRPS28 LYSET YIPF3 ELAVL3 CTSL ARPC5 ZNF804A CD68 NHP2 TPD52L1 STAB2 DPY30 SNX3 RAVER2 PPP1R15B SELENOM DUSP4 AAMDC FOXP4 ECSIT RASGRF1 NOS1 MRPL27 DHRS9 SARNP SMC4 KLF5 PAQR6 STXBP6 ADCYAP1 ZDHHC2 ENTPD3 NDUFS1 SDHB LAPTM4B PNO1 GPX2 LMNB1 CCDC86 KLF2 NDUFB5 PURA UQCC1 KGD4 FAH U2AF2 CETN2 PGRMC1 CMKLR1 USP10 HEXB TACR2 PGK1 DLK1 UCHL3 MED11 RBPMS2 LPL IGFBP2 HADH RTF1 C5AR1 GRK3 GABBR1 DGKK ACVRL1 DDT CTSD GPRIN1 FBXL16 AUH TRIM67 TUFM PARP1 GAS1 TSPAN7 PSMB3 WLS TUBA1A IL6ST SOX6 HYPK BUD31 MRPL49 KCTD3 MAPK8IP2 POLR1E CAVIN1 SNRPB COL9A3 PPIG LSM4 METTL24 UNC13C KIAA1191 GAPVD1 C1QC SKIL SELENOP RDH10 TAGLN ZNF865 VEGFA PFDN5 NDUFA8 GPATCH8 PEBP1 ARHGDIG ARHGEF4 PIM1 SLC16A1 CASTOR2 MDGA2 CRIPT FBXO41 UHRF1 PSMB7 VDAC2 MDK OPRL1 RAB32 ITSN2 PARK7 WASF2 ITM2B PNISR PCP4 NPTXR MLLT11 PLXNB2 RCAN3 HSPA8 CA14 DNMT1 UCP2 ASB11 GAREM2 STAT1 PRMT1 BMP1 AKT1S1 MLANA TMEM158 GUCY1B1 EIF3G NCKIPSD DYRK1B GLRX3 ATF7IP SLC25A3 MAMDC4 DNAJA2 EIF3E SHISA4 TRIB1 KCNC1 SALL3 TMBIM6 PLAAT5 MRPS33 GSE1 PHB1 TAFA2 DIO3 ZNF644 EIPR1 SCOC CDC5L OAT UBE2C MYO1C STEAP4 ZNF706 GABRQ PTPRK GRIP1 CTH LZIC PPP1R1A NAPSA LIPF SRRM2 CENPF NT5C3A PEPD HSPB8 PURB SYN3 SNX7 RNF157 HDAC9 CNIH2 TAFA5 CSRP2 TOMM5 MAPK8IP3 RAC3 CNPY4 TMEM258 PLIN2 FSTL3 HS3ST1 MIDN PRDX3 GNAQ SV2A ALOX5 PSENEN SEC61B SRP9 CP GM2A DDX6 FOSL1 WNT8B ACTL6A DIPK1C BMP4 PLSCR3 PCLO GAS6 RHOB SLC8A1 APOA1 SNX9 RAB6A TLN1 ARL6IP1 CPE MYLIP CENPV ALPL RAB10 CDK5R1 SF3B5 UQCRB PLCXD3 RNF213 SRSF4 PRCP NAPG BCL6B PODXL ADRA1B PNRC2 UBE2E2 CCT8 SESN1 USHBP1 TSPEAR ABR PIP4K2C POLR2J ABAT BGN TGOLN2 TSC22D3 IDH3B RGS19 FAT3 EDF1 CNDP1 LAMP5 ATIC SF3B1 HSPG2 F11R IGF2BP2 RHOA TMEM233 CYBA ATP5IF1 ALDH4A1 GLI3 PNN NUP93 ZFAND2A UNC119 CWC15 ADGRB1 GATAD2B EIF1B BTF3L4 PKNOX2 SLC31A2 DPY19L1 PRPF8 MTA3 PAIP2 PCDH11X MAD2L1 ELMOD1 EMX2 SCAMP4 RDH12 RALB INPP4B WDR13 ZIC3 GAB1 ATP6V1G1 TKT PLK3 KCNAB1 PDCL PLA2G1B CSF1R BAZ2B NAA20 HIP1 SMIM18 SHC3 BHLHE22 EHD1 EEF2 TOB1 FZD10 PCSK1 PXDC1 SLC43A3 IREB2 ZBTB20 SDC4 CCT4 GNAI2 NNT PPM1A YAP1 DCN RNASET2 NDUFA12 SEMA5B SYNJ1 EFNB1 SIX3 MCM9 BHMT TPM4 NEUROD2 HAX1 AIF1L ELAVL2 CMC4 FAM171A1 MRPS18B QDPR EIF3D ACAT1 PSMA8 FKBP2 ATP6AP2 TNF NCKAP1L NODAL SOX17 ATP5MF NFIB NEO1 PKIG TACC1 TWSG1 UNC93B1 GAMT INSIG1 HEY1 LRIG1 ADAM8 DDX46 NPNT PSMC5 SLC52A3 ISLR2 ATP1B1 NRIP2 IDH2 C6 LMO1 TMEM204 ARHGEF10L SRP19 TMCC1 SNRPG NGB EIF3K PSMB5 SELE PBDC1 CHGA SAT1 STX1A HMG20A CLSTN1 NDUFS4 CDR2L RUFY3 AP2S1 CMBL VAT1 PGBD5 UQCRC1 CTSS TTC36 CALCOCO1 FOSB PPIB GCA NDUFB9 ARPP21 NPAS4 EIF5A2 SLC16A4 HSDL2 TSPAN2 CD74 APEX1 RAB3C NFKBIE SMARCC2 RAN AXIN2 ATP6V1F BANF1 NFAT5 TK1 PHACTR2 RBM47 CLIC4 NDUFS5 BCL2L10 UBL5 GTPBP4 ATL1 GAPDHS EMB LHFPL7 TRIB2 TOP2B ANP32A NKAIN4 PLPP2 MARVELD1 SLA2 ITGB5 GNG10 YIPF4 RNF208 GABARAPL2 PTPN18 LFNG LUC7L3 GADD45GIP1 SLC43A1 MBNL1 NDUFB3 ATP5PF RNF169 MRPS6 C1QB CTTNBP2NL FKBP3 VMP1 SLC7A7 ID3 NSMF KLC2 CYTH1 EMC10 KLF9 SLC1A4 DEDD2 LAMA2 MYEF2 FBXO9 PTS NOP58 CNR1 NRSN1 AHCY MOCS2 AHNAK PIK3IP1 SDCBP2 AMDHD1 PRKAR1B NDUFA13 TPT1 ANGPTL4 CTNNB1 SNCB MMD2 KNG1 ACTG1 NDUFC1 DDX21 GRAMD2A HSPD1 HP1BP3 SHC1 SLC6A9 REEP5 BSG RAP2B HNRNPK NME5 TIFA NRN1 MRPS5 TMEM86A HEG1 COX4I2 PDGFRB SSR3 CPN1 CLNS1A DYNC1H1 REPS2 SCG5 SFRP5 HES1 SOX5 GADD45G LCP1 SOX10 TMEM231 CTSC NHLH2 FLNB SOX7 LAMP1 PPP2R5B ATP5MK SFT2D1 HSP90AB1 DSP FOSL2 GNB4 FGFBP3 SP9 PPP1CB CMTM6 FEZF2 PRR18 NSL1 ST3GAL4 DUT ARF5 BRK1 AK5 ZNF609 NXN SEMA5A TRMT9B LSM8 DTNBP1 PSMA6 GUCY1A2 MYL6 COL4A2 CCDC28B ZFPM2 RBMX MPC1 ROMO1 QPCT POLE3 PSMB2 BCL7B PPM1E SPC24 ATP5PB MPHOSPH8 AP3D1 PDAP1 DNAAF19 P2RY4 CD200R1 SF3B4 NOVA1 NSA2 DNAJB2 DNAJA4 S1PR1 EIF4A2 NPDC1 ARL3 MAP1A MGAT2 SIX1 YJEFN3 MAL2 ATP5PO HIGD2A DNAJC21 ULK1 SCPEP1 SAP18 GRM3 PRDX1 LAMP2 DUSP1 YBX1 PPIH SLC17A7 UFC1 CBR1 EIF4A3 LMO2 TUBA1C NRXN1 PSMA4 MPPED1 SLC25A39 PCDH17 FNDC4 DACT2 PKP4 PKDCC LY75 SHROOM4 CHKA GRIK3 ANTXR2 TOMM7 NDUFB11 OFD1 PDIA3 SLC13A4 GTPBP10 TSPO RGS7 ID2 ACADM SETD7 TMEM59 COX6B1 RBM43 COL1A2 SYNE1 APLP2 NKAP INCENP TRMT2B C1QTNF4 PSAP FAM184A ASPA DEK DYNLL1 ZNF219 ATP2A3 PECR FOXO1 RBM8A MRPL15 TMEM47 VAMP8 YWHAQ GLB1L IL10RA PLD1 CPNE7 EIF6 IL1B ITGAV SULF1 PRKCB SPRY4 CDH22 ZFAND5 SMARCD2 NDUFB2 SCN3B FGF16 CCT5 ST6GALNAC3 NDUFA3 KNCN GSTA5 CCNL1 MPP1 THOC6 CHD2 PLEK FTL BNIP3 PFKL ANKRD50 EIF3M BLVRB ST8SIA1 PPP2R2D LIPG SDHAF2 TP53BP2 ZNHIT3 CNPY3 RAB11A PHLDA2 GNAZ SRGAP3 YPEL3 FAM3C PDRG1 PSMD9 METAP2 PCBD1 UBA52 COX6A1 SLC22A5 PTPN5 LYPLA2 SART1 LIG1 SREK1IP1 DENND3 CDC42SE1 TNIK MSH4 EPB41L1 LAPTM4A LRP1B EIF4H CACNA1C ADCK1 ARRDC2 SBK1 IDH3G EIF3J TOP1 HELLS ARL2 OTOS DAG1 MEIS2 DBN1 FAM43B CSPG5 SLC29A4 SGK3 DSTN MRPL20 ZNF827 KCNN3 DNAJC19 ACKR5 MIF HEBP1 CCNI TNFAIP3 PROCA1 CSF3R MAP2K1 SNRPC FOXD2 CAPG MN1 SLITRK5 NDUFS8 SDHC PMP22 TPX2 PPARGC1B SEMA6A PPP2R5C SRSF2 ATP6V1D EBI3 FKBP4 FIS1 PSAT1 MTCL1 PPP1R14B AIMP1 XRCC2 UTRN PFDN1 AFAP1 SPCS1 SUMO4 SCCPDH CDCA7 ZEB2 CLDN5 MGST3 HEPACAM EGR1 NCCRP1 MRPL12 HNRNPUL1 PEA15 GDI2 UNC80 PDHB TOX KLF11 PTGR1 TBC1D4 CIMAP1B RAD54L2 CDK4 PFKFB3 BAG2 SPOCK3 BRSK1 AMER2 VPS29 PSMB1 MRPS14 KDR XBP1 PSMG4 LMX1B CHCHD1 ADCY9 TMEM198 ATP2C1 ANXA1 NID2 LIX1 SULT4A1 PPP1R1C NLGN1 BEAN1 SLC16A9 TMEM50A TMEM263 PRKCD RRH PRDX2 SLC26A5 CHMP1B ALAD RBP5 PSMD7 AHCYL2 LSM12 PFN1 CMPK1 RNF7 HNRNPA0 NTPCR NUPR1 GAP43 IGLON5 PCNX2 ADH5 FUNDC1 TUBB ARL4D OSTM1 TBCB STMN4 PDHX PPP1R12A AEBP1 TNIP2 SOX3 TMOD2 SYF2 CA5A RDH5 CYB5A HMGN1 KRAS FXYD6 ARPC1B RAB11FIP3 MCAM KLF13 CLCN3 GSG1 RTN1 TFAM ATP5F1C SNAP23 MKNK2 ANKRD54 FABP3 TIMM9 EIF4EBP2 NOTCH3 CCT6A TALDO1 CIRBP COBLL1 ZIC1 FBL GABRA1 SEZ6L2 PET100 TFG WRAP53 FUOM EIF2S3 CYFIP1 PSMC1 PTPN6 ZFP36L2 PTPRD RGS8 PRELP TMEM200B SPECC1 ELOF1 PRX PKD1 HMGN3 AKAP8L UQCRQ CYB5R3 CPLX2 TP53INP1 SYNPR ESD LIN7B RFXAP TSKU UBXN4 MYCBP2 GRTP1 HINT1 PSMA1 MXRA7 OTX2 FEN1 SET PEBP4 EXOSC1 COL8A2 BHLHE23 SEC11A BIN3 PINX1 NPC2 TARDBP MVP RANBP1 GNG5 ZIC5 IER3IP1 DLX1 NFU1 CHCHD6 IGF2 TAMALIN SNRPA SLITRK1 MGLL POLD4 LGALS3 TMA16 CORO1A WFIKKN2 NCMAP B4GALT5 CFL1 LSM7 SLC25A33 OLFM1 CPLX3 SLC16A2 CHD3 FBXO48 FAM131A SMIM7 PSMA2 KRT18 EGR3 EMC7 KLHL6 NAA10 RRAD FN1 GTPBP8 FOXL2 ASCL1 TOLLIP NDUFA2 PDGFRA DMGDH DNASE2 IVNS1ABP IGSF9B BOC FABP7 KRT5 ATP5F1D CSNK1E NMD3 UHRF2 ATP5F1B PCYT1B TMED7 NRP1 CLSTN2 GLRA2 TNFRSF19 MDFIC SKP1 IGF1 JADE2 ZNF292 FKBP1B LAMA5 SLC3A2 ZIC2 PIN4 SNRPE KEAP1 LHFPL6 SYT1 GLOD5 RNPS1 SLC3A1 MRC1 MAPK3 JUND SH3BGRL SKIC8 RHEB PRRT1 CAMSAP2 RSL24D1 MSI1 EIF3C MRPL2 VDAC1 FCHO2 COL11A1 NFKBIA SCHIP1 CLU HSPA5 GRK4 CALY ENO2 DOCK8 PCBP1 CLTA BTF3 LEPROT CLSTN3 NAB1 OLA1 SRSF7 NACA LRRC15 RAB3B SSRP1 EPDR1 ACKR3 AIFM3 AP3B2 SLC29A1 BCAM ARHGEF10 CDV3 PRKAG1 PSMA3 NELL2 TOR4A ARHGDIA RAB9A TRIM9 EGFL7 SPCS3 DGKI HMGB1 DUSP5 TMEM254 CTSZ GABRB1 B4GALT4 HMGA1 KCNK2 FRRS1L CDH8 AIMP2 CSNK1A1 ITGAL HCFC1 APCDD1 FNDC5 TP53BP1 NTRK2 PRRC2A NOP56 DLG1 MRPS11 NPY VPS36 COXFA4 HS3ST2 CALN1 SLC12A2 CAPN2 CCT7 TXNDC9 DMXL2 MINK1 RIPK3 RASAL1 SEH1L LMTK1 PIK3R1 SLC44A2 MRPL10 CNN2 SLC25A53 SPARC CFP FGFR2 ANKRD46 PDXP TM4SF18 MKI67 FARSA SERPINI1 DDX5 NUDT21 DLX2 RFX4 POLR2F GAS7 LAMC1 RGL1 DCXR CLIP3 ARHGAP40 HDGF CFD PSMD2 GPC4 FCER1G LSM5 ALAS1 PBLD ATP5F1E EVA1B PCBP2 NECAB3 SOD1 MYCT1 KANSL1 SYT4 LBP PM20D1 AP1B1 MAN1A1 SINHCAF ELMO2 HSPA1A SDHD MCM5 WDR1 ABCB4 PMPCB TMEM65 PRKAR2A EIF3B DDIT4 PARP6 GMFG ARPC2 SLITRK3 SOX8 SLC12A6 FKBP14 PHOSPHO1 CBX4 VKORC1 DPYSL4 VSTM2L SUCLG1 C1QA SPA17 SYDE2 CEBPA EPB41L2 LRRC32 UPF3B DHX58 CD81 GRM7 CAP1 MAP2 TAF12 OXA1L SRC GRINA SOX4 GLO1 APOA2 EIF4B PSME3 MB TTF1 CASC3 TXNL4A GPC1 SEMA3B KPNA4 ATP6V0D1 F3 RAB15 ID4 ARHGAP27 COX8A CNDP2 MAN1C1 SLIRP JAM2 TMED5 BAMBI FUBP1 TAGAP DHDDS SNAP91 CHD7 TP53I11 PIGR CADM4 COMMD7 CCN2 ZCCHC24 SLC6A2 FAM50A DNAJC8 DAPP1 ZNHIT1 EIF3A MARCO SMIM15 BATF SOX2 USF1 TTC9 GLRX CNP BLOC1S5 MRPL57 ARPC3 GADD45B IDH3A BDNF RIMS3 SPRYD7 MEGF11 SNRPD2 KCNB2 PPP1R7 ACTR2 RIN1 LAMTOR3 LHFPL2 PLEKHB2 IRF7 PFDN4 DKC1 CSDE1 SMIM11 GJA1 CTCF HSPBP1 NDUFA10 GDF11 MLC1 TMED10 PCLAF CROT NRBP2 WDR83OS EPO SPRY1 SLC16A10 FAM20A ACTR6 PPP2R1B CHMP3 ICA1 MPDU1 MAPK6 S100B PLIN4 FAM43A NCOA4 SNX2 APLP1 COL18A1 RAC2 MARCKSL1 DAPL1 FAM163B FLVCR2 CS PTN SLC1A5 FAM219A PSMC2 HSP90B1 ATP6V0B ABCC2 HPRT1 CEBPB CBFB NDFIP2 EIF4EBP3 SAPCD2 UFM1 OLFML2A AJAP1 LRRTM1 PRDX6 FAM162A MEAF6 SQSTM1 COX7B2 MRPL51 PLN VBP1 SERPINE2 NDUFA11 CAPZA2 CTHRC1 CHAC1 UBE2QL1 ZC4H2 MCCC1 CFL2 BCL11B HSD3B7 SORBS2 FAT4 RFX2 FLI1 NUCLEOLIN SNU13 FHL1 PUF60 SERINC1 SGK1 ENY2 SLC35G2 DPYSL3 NDUFS3 ATP5MC3 DNER EEF1E1 GPRC5C AMPH HSD17B10 BLOC1S3 ADGRL4 CADPS EFNA5 CACNA1A ETS2 RSAD2 PPP1R2 SCAMP5 DHRSX ADD3 PSD4 KIRREL3 NPL NUDC PERP COMT ZNFX1 TTC39C C1QBP ANGPTL3 TTYH1 RGR PYURF NXNL2 SNRPA1 ENTPD7 P2RY1 NUDCD2 PALM2AKAP2 STIP1 PDE4D AK2 PRDX5 KLF6 SMAD9 NUCB1 CKS1B ITM2A SIK1 IDI1 MYL9 FLT1 METRNL SEC62 SMC1A DYNLRB1 USP28 NDUFS6 S100A14 GRK6 SF3B2 SLC45A4 SLC66A1 SFTPB LSR PHF24 TCP1 RELN FAM13B ODC1 ASTN1 CREBL2 NAB2 B9D2 HDAC5 AHSG LDLR PLPP3 ZBTB4 NDUFB6 IGFBP4 PPT1 NOP53 VWA1 FOXG1 PHF5A NDUFAF2 HES4 CTSA PTP4A1 SCARB2 AKAP13 SSX2IP MERTK SFPQ SRPX2 MRAS HADHB SMC3 BRIX1 SNCA ARHGEF3 DUSP14 CISD1 AFDN GRIN2B PRELID3B CDKL5 MEAK7 PTPRG SNRNP27 NECAB2 NTRK3 ZNF395 SPSB2 ELOC PDIA6 PLEC NDUFS7 ANGPTL7 PXMP2 APC2 COPZ1 GPR84 UBE2D4 CBX3 PRSS35 MPRIP PTPRN2 SURF6 TLN2 CCDC124 NRARP PDE6G OTX1 SULT1A4 PRRT4 RAB6B SH3BGR CCDC117 MRPL42 GAB3 BCAP31 MRPS18C SRI HCK NDUFA7 SPOCK2 CCT3 SPTBN1 PPP1R14D NOP16 ST8SIA5 TMEM14A FAXDC2 ING4 TENT5C RAPGEF3
Column: ACEL-23-e14251-s001.xlsx-Suppl_table_5-Unnamed_6

Genes (1437): BDNF SPRED3 AFF2 KLF6 SEMA3E PEX6 CCNP MAP6 ENTPD1 RIMBP2 CYP24A1 DIAPH3 IGSF9B NUSAP1 PACSIN2 FAH GATM PRUNE2 CEBPD MDGA2 PRKCB STC2 BAIAP2L1 WNT5A GRM3 PPP1R1C GYG2 SASH3 KCNH3 PDE6C HES2 KCND1 NGB TNFRSF11B PRR5 NKX2-1 S100B CREB3L1 SEMA5A EPOR MLKL FLVCR1 RAB11FIP1 DLL4 COL1A2 EFNB3 BSCL2 SVOP STK10 PLEKHA2 ACLY SGCG GAMT CALD1 STEAP2 TMEM150C ITPKA ARHGAP31 NUP88 MDGA1 TNS2 CALY BOC SMOX COL14A1 SACK1A TSPAN4 GRIK5 KCNH1 ZNF423 SEMA7A DTX1 GBA2 COL20A1 FASTKD3 TMEM121 SOX6 DDC PTGER3 NR4A3 SOX1 PCBP4 TMEM145 DGKE DGKI COL25A1 PRRT2 PLN B4GAT1 CUX2 LCP1 INSYN2B FIBIN COL6A2 PRPH NR2E1 NID1 LRRC39 DGKB CHST12 ELAVL2 BASP1 RFX5 SPARC ICA1 SYTL5 GABRG2 MBNL1 EPHB3 MRC2 CXXC4 LHX9 VMP1 TBC1D16 STRIP2 DKK1 HEY1 ADGRL2 UBE2QL1 LUM PTN MAN2B1 TULP4 WFIKKN2 RASL11A NEURL4 DLK1 FHL3 PPFIA2 PLCXD3 FAM181A LRRTM2 VIM CPNE9 PARP11 CLASP1 NEFH DLGAP5 DOP1A HEPACAM2 REM2 VEGFA FOSL1 CTSS LHX6 CELF5 MPND FLT1 MFNG GJC1 SLC17A7 COL11A1 PIGO IQGAP2 ENTREP3 CENPF INTS12 PCSK9 RAB15 BHLHE41 ATOSA ZBTB1 ELAVL3 APRT RTKN FN1 POLR2G ZNF385B PACS1 SEMA3C FOXP4 GFRA1 SCG3 ATP8B2 SLC6A9 PRDM16 GRIP2 VWC2L MAP1B GABRB1 OTOS DUS1L DDI2 GRM7 ITM2B FRAS1 BHLHE22 KCNK2 SOBP PLEKHM3 SOST ZBTB16 AFF3 LMNA ANXA1 HSPA12B ZNF469 KLHL6 CASP8AP2 ISYNA1 GJA1 RAB11FIP5 CPLX3 SH3RF3 DLX2 TRIM67 SPRY1 STAC MIDN GBX1 GPR153 PHOSPHO1 GPR83 UNC5A VCPIP1 DAB2 LIMA1 NMB SLC1A5 CD74 MEIS1 ABCC8 TENT5D RGMA EFNA5 FABP7 PSMB8 NPB ASPNAT BATF TSPAN15 AHSG STARD10 CEP135 VAV3 PXDC1 ANO1 SERTAD4 KCNE4 ASTN1 CALN1 LRIG1 PLA2G15 PASK CDH11 PRDM12 NOTCH3 GPR101 CNKSR3 SNX16 FAM163A VIPR1 MARCKS PLXNA1 PBXIP1 NXPH1 HSPBP1 MPP1 MELK FSTL5 FERMT2 PBK MAP3K15 DISC1 CRACDL JOSD2 RGS7 RASL10A PLIN2 LUZP2 DRD5 RCAN3 HS3ST4 OLFM1 HMGCL HGD ZFP36L1 APOA1 PPP3CA ITGB5 EBNA1BP2 RBM43 ARF4 GMCL1 SLA PLEK METRN VASH1 TK1 MFSD2B AK5 GALNT9 MAL2 NME9 PECR ADORA2B PODXL INSM2 SLC66A1 CNP GCGR PRRT1 KLHDC10 GNPTAB MIA AJAP1 STXBP6 GDPD2 PIGU KEAP1 NETO1 ERICH3 ADCK1 PRKCA SLC25A22 HIC1 MCM9 CACNA1A ELMOD1 SGPP2 ZER1 ADGRA2 RDH10 ESR2 ZBTB7A PPP4R4 RASD1 CACNA1C MCM5 WDR41 GRIN2C MGAT3 SCRT1 SERPINE2 ARRDC2 ACAP1 CASZ1 RSPO1 ELOVL7 PLEKHG6 CDH20 UNCX TMEM198 CISH SNAP91 P2RY6 LURAP1L SEMA3B PDGFRB ARHGAP22 SELENOP PLXND1 SCG5 NOS1 TPM1 HDAC9 EPAS1 USP28 VAT1 LRFN2 FBXO41 BCAN PVALB RASGRP1 GALNT18 AK9 GLRA1 AR MC4R ARHGAP15 PTH2R CD36 PCDH17 RIMS3 TTF2 WLS TBC1D4 ITGA10 RGS20 TOX TRIM71 GRIN2A MYRF POU6F2 CXCL12 PSAP SLC4A2 KLHL13 JPH1 SNTG1 MNMIP1 IQSEC3 TBC1D2B MKKS ADRA1D CDH22 UBA52 ID3 FBXL4 KIF21B SPECC1 SSTR2 PCSK1 PRKG1 MAF GCHFR PTPRH SLC7A4 BEGAIN HSPB8 GADD45B DAPL1 KIAA1549L KRT222 STBD1 SLITRK6 KHDRBS2 SMPD3 BRSK2 TM4SF18 ZDBF2 MDK PEA15 COL4A2 ARFGEF3 ZBTB21 CPNE7 CH25H ANKRD44 FGF13 CARD9 CHN1 RASAL1 NCCRP1 MTERF2 MATN4 ADGRB2 ANGPTL7 INA NDRG4 SOX7 DBH PDE8B DNAJB2 FEZF2 KCNA4 AMPD3 MPPED1 RGS9BP TRAF3 NYAP2 TP53I3 ZDHHC23 CDCA3 INKA2 GAL3ST1 KCND3 ZEB2 TPPP CEP76 GFM1 MMP2 SLCO1C1 ASPM ARHGDIG PLXNA4 AGTR1 XPO5 ITSN2 NFKBIA CEBPA NOL4L PTCHD4 ZNF804A KCNJ3 SLCO3A1 ZNFX1 ZFPM1 PAX6 CROT MLANA SYNPR FBN1 KIF26A F2 ROBO3 EHD2 PGLYRP2 GPR84 TBX2 VAX1 NOCT CYTL1 KCTD12 XXYLT1 CASC3 LRRC41 GJD2 NLGN3 PLK2 EFNA2 LMTK1 PLK1 RBBP6 RBM47 TTC39A ADRA1B SLC16A1 SLC6A2 CLDN19 ZNF280D SLC25A53 GSX2 ZBTB18 DAAM1 CKB MEF2C SH2D3C WNK2 FOSB ITPR1 ALAS1 KCNK9 NRARP GABRA3 ELK4 SLC13A4 CTSL DISP2 SOX3 VAMP1 CHGB RXFP2 GRM8 OTOGL TBKBP1 USP43 HES1 POU3F1 SALL3 PTGES PPARGC1A MAN2B2 GPR148 DGKK GRID2 SLC60A2 TMEM63C COL8A1 WIPF1 KCNQ4 NPC2 MORN4 ADAM23 CHST11 VOPP1 GRIK3 ADAM12 SNCB DNAJC12 ACTA2 STAB2 NFIB PCLO FOSL2 SOX8 DDX31 SLC40A1 CD68 SYNE2 RMDN3 MAB21L2 FABP2 LNX2 PIK3C2B ABCC2 CPLX2 GLIS2 KIRREL3 NRSN1 HES4 HTR5A GPR85 PAMR1 ARID3A RAB20 PRDM8 SLA2 KLHL7 ASTN2 ACTG1 SYBU CD63 IKZF1 DBX2 IL1RAPL2 EYA2 TRDN CELF6 RNPEPL1 JPH3 AFG1L GRAMD1B SLC31A2 KCNC4 POLG SLC8A1 TPX2 S1PR1 PAK5 LMO7 RASGRF1 SLC7A14 GRM4 PLPP2 UNC79 ARHGAP24 CRABP1 OPRK1 ATP2A3 NODAL HTR6 KIDINS220 ZNF804B ELFN1 ATF3 CACNA1G AFAP1L2 PLPP5 RSAD2 STXBP4 EGFLAM SHC2 SLC38A7 ID1 ZDHHC2 PTPRE SLC6A11 SERPINH1 STARD3 WDR17 PIK3CD APBB3 ZBTB48 ESYT2 TGFBI FGL2 PIP5KL1 FGF6 DNER MAP3K9 ZDHHC8 SOAT1 SOSTDC1 INPP5D HSPB1 COL6A3 DNAJC4 NPAS1 TMTC2 BEND5 CDK1 PCP4 ST8SIA1 SCARB2 HEG1 GAS7 LARGE2 ETV1 PRICKLE1 TMC5 SLC29A3 PLCD4 CTH QKI ZIC2 DIO3 MEOX2 RBP4 PDE2A PCLAF ABHD11 GARNL3 EGR3 CHCHD2 SPINT1 PPP1R12B RGMB SYDE2 MSI1 PPM1E MTUS2 DEF6 SEMA3A NTNG1 NINJ1 SLITRK1 SLC45A1 CADM4 TWSG1 PPFIA4 BBS1 NRG2 HPCAL1 S1PR2 CCNG1 EMX2 NPTN CA12 LRCH3 JUN STRN FOXP2 CHRNA5 ALOX5 STYK1 CD247 RABGAP1L ST6GALNAC5 ADCY6 SLC1A1 SLAMF6 MANSC1 NIPAL2 ADAM22 SS18L1 SYNDIG1 MAB21L1 RAB9A NCOA1 MLF1 TMEM175 RRAD TRHDE GMPR ITGA1 TRIM65 TMEM106A VSTM2L NLGN4X HTR2A ATP1B1 CHODL CCNE2 FAXDC2 CPNE4 SRRM4 HAT1 LRTM2 PRR18 TMEM18 ZNF608 NSMF SHH TRH OSGIN2 GSX1 PRSS35 RIN1 RALY ELF4 PORCN ADAMTS6 XIRP1 ADAD2 BCL9L NF1 BAG2 ADM LBH GABRB2 SOCS7 ADRA2A MARCO SLAIN2 FABP6 SYT7 TOPAZ1 RAB40B NDST3 CDH13 RHBDF2 COL4A1 CADPS LPGAT1 RGL3 CDCA7 OLFM3 MMEL1 FAM222A PANX2 GABBR2 SLC35F3 DNAJB4 GABPB2 EGLN2 PRSS12 ASCL1 LYVE1 SQSTM1 MN1 PRDM10 COL6A1 DENND11 BCL6 FXYD6 NAB2 ANKS1A FAM163B TENM2 LMOD1 SNX9 RIPK2 EGFL7 GRK7 CNTNAP1 SLC3A2 MED13L ST18 GPR63 ANKRD63 DYSF NEUROD2 KALRN ADGRB1 SYP SRRM3 TFPI2 CACNG2 GLIPR2 MGP WWC3 ZNF106 XPOT ANKLE1 ALPL FEM1B ADGRG2 CDC20 PDE4D MAP3K12 RAI1 MYBPC1 ZBTB33 FAT4 SNCA UNC5D MFSD12 GJA5 TAFA2 NEUROD1 KCNB1 PCDH7 NPY2R LIPG SKAP2 GAPVD1 KCNK3 CADM2 SAMD14 ADRA2B C1QTNF4 GPR180 CTSZ DDX4 HMOX1 KCNAB1 BBS12 MPP4 PDZRN4 RASA1 CD59 CCDC122 MTCL1 TCEA3 GAP43 EDAR OLIG2 GLDN CA14 CARMIL1 CAPG SLC2A6 GFAP CRHR1 POU3F4 SGSM1 GDAP1L1 PGBD5 PIPOX TGFBRAP1 PPP1R1B ZFYVE28 FRMPD3 SLC2A2 BCL11B HLX CLU DRC7 IQGAP1 ADCY8 CA6 HMGN1 TCF15 SHISA9 PRSS23 CLMP CDC42SE2 PCDH19 FNDC5 ID2 NCAN BRINP2 GPR19 IGFBP2 BTBD8 ISLR2 PLCH2 KCNF1 ADA SPSB4 SLC37A3 GPR157 ASIC4 SLC7A5 P2RY4 CACNG3 PGR SYT1 CLCF1 NRP1 BLVRB MAP2K1 ARHGEF10 FST TMEM125 DDIAS ARHGAP4 ELAVL4 FBLN1 ASPG ZNF407 NELL1 PRKACB DAPP1 DDX59 DUSP14 ATP6V0E1 SFRP5 ADAMTS14 CFP NKAIN4 CAPRIN2 HES6 LHFPL3 DHX57 SOX4 KCNQ3 PRX MAD2L1 HELLS MEGF11 SLITRK2 DMRTA2 SIX3 CCN2 PCDH11X SOX2 VSTM4 SOX10 CP LGI1 VSTM2A WDR81 RD3 KIZ MGAT5B MYH15 CDK6 PTPN6 ADORA2A SPRY4 FAM107B LYZ GNG10 AGAP3 FLI1 HOOK1 CALCR KIAA1755 FAM181B ZFHX3 MYOF KCNH7 HSPA13 DIPK1C ENTREP2 DUSP10 PROCA1 COL9A2 FOXN4 LAMP5 DCDC2 DSCAM SEMA6C KIAA0825 COL19A1 STEAP4 ONECUT2 WAPL ARHGAP26 LHX5 FLT4 SMOC2 MYO9B PPP1R14C NPTXR NTRK1 PTPRT CDH8 VAX2 SPOCK1 TTBK1 ZFAND2A SIK1 ATP6V1B2 TEAD3 PTPRD MAP2 COL12A1 MKI67 PCBP1 PRR16 FAM161A KCNJ4 MGLL TNR RBM24 SCPEP1 SYT14 SLC43A1 CNIH2 MAP3K6 CPNE8 TIRAP ATP13A1 FGF14 DACT2 PCDH8 TMEM25 INCENP MAPK8IP1 WRAP53 KIF20B COL8A2 ZBTB7C GAS2L1 ENO2 ACBD4 SHC3 ANGPT2 CSRP1 FAM131C SLITRK4 APOA2 BTK LZTS1 CIITA THSD7A RACK1 SYT12 TMEM100 FEZF1 SHROOM4 SLC16A9 CCN4 RAVER2 RBP5 UNK MECOM SAT1 CD200R1 NEURL1B ATP1B4 TACR2 RASL11B ATP6V0A2 RGS8 USP13 NINJ2 RGS19 PSTPIP2 TCF7L2 SLC35A2 ARHGAP9 CCNB3 PLEKHO1 NPAS4 TAFA5 TBP CCDC73 DOC2A HSPA1A SHISA7 TMEM74B JUND RSPRY1 GPR139 FAM228B LRRC32 SLITRK3 PDZD8 CDK8 APLP1 ARHGEF1 FANCL ARHGAP40 GALNT13 RGL1 RAB11FIP2 CLIC2 PIGN RBFOX3 RELN SMOC1 CMTM6 TNIP2 FBXL22 CBLN4 SLC10A2 TMEM74 F3 GGA3 POU2F2 PCDH9 HCK THSD7B MICAL2 ZNF503 DLGAP1 CERS1 OGFRL1 FGFBP3 KCTD1 PPP2R5D MPZ MYH11 ITIH5 MLC1 VAMP8 GABBR1 USP32 EVPL CTHRC1 TRNP1 DSTN ETV5 FGFR2 ECEL1 MAP3K10 PCNA TMEM278 PTPRC ANKRD34C PLPP3 METTL25 PIK3R5 AXIN1 ZFHX4 GRIK2 MRC1 ZNF827 HPSE DLGAP2 CCNI2 GRK3 MALSU1 GABRD TRIM32 TGOLN2 LAPTM4B MAML3 SLC38A2 DBI KCNB2 MEIS2 EVA1B SFTPB SLC7A7 MID1IP1 MBD5 LINGO2 DOT1L SPTSSB ID4 MCAM BCL2L14 CYB561 HS3ST1 CDO1 MCTP1 TMEM117 CNDP2 CD226 OPRL1 TP73 PDLIM2 TFEB NEUROD4 CRIP2 GFOD2 GRXCR2 WFIKKN1 TBC1D8B ZDHHC3 FBLN5 HFM1 PLK3 RORB SLC6A3 BAX TCEANC EPHA6 EPHB6 FAM171B IL17C VAV1 ZBTB43 EBI3 UBE2C ATAD2B DDO SH3RF2 UCN TMEM47 CADM3 ARHGAP45 CXCL14 OSBPL6 IL1RAPL1 FPGT LMBR1L YJEFN3 CDH17 MOGAT2 GRM5 CNTNAP5 SLC67A2 VEGFB P2RY1 FRMD3 CSF1R LPL HSD17B14 LRCH1 DENND4A FAM167B GAL KLF8 SLC29A4 NECAB2 RNF40 MUSK STARD9 TOB2 ASPHD1 NR2C2 TAC1 CNTN3 PRMT6 SDK2 PEMT STRA6 NPY SACS INSM1 HSPA8 KLHL17 DALRD3 MBTPS1 ATP8A1 OSBPL3 CAMKK1 UBE3B DLX1 DUSP1 NCF1 HSPA5 NYAP1 SYK FOXC1 GRIN2B ADGRD2 SUN2 PPP1R1A MEX3A DUSP5 CABP7 ITPKB MYOZ3 ARHGAP30 KCNH8 ZFPM2 PALMD RIMS1 LIN7A NEU3 NRXN1 SPHKAP FASTKD1 CTSK LRP1B IRF8 GPR6 UNC93B1 AGTRAP CPEB1 FBXL17 MBIP TLCD1 USH1C DISP3 EGR1 LRRN3 GAB3 SLC30A3 TMEM179B NHLH2 DMRTA1 PLD1 PRKCD NCKAP1L FAM131A CNR1 ZIC1 HUNK INTS6L CRIP1 ADCYAP1 GAD2 MYO1B PLP2 PHLPP2 SLC38A5 LMO2 STAC2 ZBTB26 GPX2 SLC39A8 PMP22 IKZF2 SCML4 FLRT1 EPPK1 FSTL3 FOXO1 PDE1A ARL6 AP4E1 SP9 S100A14 KCNS3 TSPAN12 VANGL2 PRR7 DHRS3 RELL2 GLOD5 ARRDC3 ZSCAN2 TINAGL1 RC3H2 UBAP1L MME COL9A3 HMX2 CNTN5 MCF2 ATXN1L FGF12 TIMP4 PRLR ZDHHC21 KCNIP4 GALNT10 ETV4 GADD45G NECAB3 DUT NEFM LAMA4 ACKR3 PBX1 KCTD4 TSPAN13 KCNC2 KIAA0319L UGT8 TMEM64 TRAFD1 FREM2 SMC4 SLC25A14 PFKFB2 NEUROG1 SSBP2 TPST1 DNAJB5 TRPS1 TMEM204 RNF207 EMB LMLN ACER3 METRNL ZCCHC24 KIF19 SYN3 HEBP1 FAM184B GASK1B DRP2 NPLOC4 HGF NPAS3 CLDN5 ITGA4 KCNJ5 CXCR4 ENTPD3 CBFB ALDH7A1 BHLHE23 TCERG1L SLC9A5 SOCS1 KLF2
Column: ACEL-23-e14251-s001.xlsx-Suppl_table_6-Unnamed_5

Paper: PMC11464125 (part 2 of 3)
